Paper: PMC11742005
Source: Rummagene, which extracts columns of genes from supplementary tables. Genes are given as human symbols even where the study used another organism, and not in the table's order.

Column: 10238_2024_1526_MOESM3_ESM.xlsx-supplementary_table_2-supplementary_table_2_m6a_regulator_genes_list
Genes (27): ALKBH5, CPSF6, FMR1, FTO, HNRNPA2B1, HNRNPC, IGF2BP2, IGF2BP3, METTL14, METTL3, NUDT21, NXF1, PRRC2A, RBM15, RBM15B, RBMX, SRSF10, TRMT112, VIRMA, WTAP, XRN1, YTHDC1, YTHDC2, YTHDF1, YTHDF2, YTHDF3, ZC3H13

Column: 10238_2024_1526_MOESM3_ESM.xlsx-supplementary_table_5-supplementary_table_5_the_list_of_m6a_regulatory_genes_associated_with_the_prognosis
Genes (13): CPSF6, FMR1, FTO, HNRNPA2B1, HNRNPC, IGF2BP2, METTL14, NUDT21, RBM15, SRSF10, YTHDF1, YTHDF2, YTHDF3
